Paper: PMC13726757
Source: Rummagene, which extracts columns of genes from supplementary tables. Genes are given as human symbols even where the study used another organism, and not in the table's order.

Column: deag123_supplementary_table_s3.pdf-0-ALKBH5
Genes (20): YTHDF1, YTHDF2, METTL3, YTHDF3, IGF2BP2, IGF2BP1, WTAP, IGF2BP3, RBM15, RBM15B, ZC3H13, FMR1, CBLL1, METTL14, HNRNPA2B1, YTHDC2, FTO, ELAVL1, YTHDC1, HNRNPC
